Paper: PMC7595271
Source: Rummagene, which extracts columns of genes from supplementary tables. Genes are given as human symbols even where the study used another organism, and not in the table's order.

Column: pone.0241423.s007.xlsx-Sheet1-primers
Caption: iTaq Universal SYBR Green Supermix (Bio-Rad). Primers used for this study are listed in **S1 Table**  Primers used for RT-PCR.(XLSX)  Click here for additional data file
Genes (7): GAPDH, MMP1, MMP14, MMP2, MMP3, MMP7, MMP9
